Gene lists read by software from the paper's tables and supplementary files (Rummagene). Names were converted to human gene symbols, whatever the organism studied; row order is not kept.

Genes (21): ACTR3C, ANLN, ARHGAP22, ASPM, ATAD5, ATP23, AURKB, AXL, B3GALNT1, BBX, BCAT2, BIRC5, CCNA2, CDC20, CDC25C, CDC6, CDCA7, CDK1, CDO1, CECR2, CENPF
Column: main.nxml-Table_1-Gene_symbol

Genes (21): CENPI, CLEC2D, CORO1A, CPVL, CTNNAL1, CYBA, CYP11A1, DEK, DEPDC1, DLX3, DUT, EFEMP1, ERVH48-1, EXO1, FAM13A, FBLN1, FBXO4, FKBP5, GNE, GRAMD1C, HFE
Column: main.nxml-Table_1-Unnamed_1

Genes (21): HLA-DMB, HTRA4, ID4, IGF2, KANK1, KIF14, KIF23, KIF2C, KRT17, LIMA1, MCM10, MCM2, MDM4, MEST, MIS12, MTMR7, MYBL2, NAV2, NEURL1, NRK, NSUN7
Column: main.nxml-Table_1-Unnamed_2

Genes (21): NYNRIN, OAS3, OSBPL6, OXR1, P2RY6, PARP14, PBX3, PDZD2, PEG3, PLK1, PRKAR2B, PTN, RAD51C, RAD54L, RIMKLB, SCARA3, SCIN, SHCBP1, SLC16A12, SP6, SPINK2
Column: main.nxml-Table_1-Unnamed_3

Genes (17): ST3GAL6, STON1, SVOPL, TACC1, TACSTD2, TBX2, THSD7A, TK1, TRIM71, TRPC1, TTC7B, UBE2C, VWDE, WNT7B, ZNF331, ZNF433, ZNF502
Column: main.nxml-Table_1-Unnamed_4

Paper: PMC11664014
